Paper: PMC8922422
Source: Rummagene, which extracts columns of genes from supplementary tables. Genes are given as human symbols even where the study used another organism, and not in the table's order.

Column: main.pdf-16-Gene
Genes (21): DDX5, NUDT21, ATP5F1A, SCN2A, SORBS2, HNRNPK, SRSF1, YBX1, HNRNPA1, NUCLEOLIN, SLC25A5, CPSF6, FABP5, DDX41, ANXA2, HBB, PTBP1, HNRNPAB, PI4KA, ALB, PABPC1

Column: main.pdf-16-Gene_1
Genes (25): ACTN4, RPL30, RPL12, EEF1A1, RPS3, HSPA9, RPS18, NUDT21, RPS5, ACTB, SLX9, LYZ, HSPA8, RPS17, PYCR2, RPS15A, RPS25, RPL11, PDCD2L, ACTN1, CFL1, DSG1, CSNK2A1, VIM, EIF4A1
